Paper: PMC8245814
Gene lists read by software from the paper's tables and supplementary files (Rummagene). Names were converted to human gene symbols, whatever the organism studied; row order is not kept.

Column: mmc1.docx-3-Gene
Caption: Multimedia component 1
Genes (11): ACACA, ACACB, ACADM, ACOX1, ACTB, CD36, CPT1B, FAS, GAPDH, LIPE, MEF2D
